Gene lists read by software from the paper's tables and supplementary files (Rummagene). Names were converted to human gene symbols, whatever the organism studied; row order is not kept.

Genes (13): FOXA1, FGFR1, ESR1, CCND1, MDM4, ARID1A, TSC2, JAK2, PIK3R1, ARID2, RB1, ARID1B, MYC
Column: mmc2.xlsx-Relapse_cohort_clinical_data-Unnamed_37
Caption: 17 patients to an average coverage of 42×, together with matched germline DNA samples (**Tables S1**)  Table S1. Clinical Data, Related to Figure 1

Genes (305): RPS6KB1, FANCA, SOX10, NF1, KMT2C, ARID1A, MCL1, AXIN1, BPTF, PIK3CA, TP53, FH, MAP3K3, PIK3C3, TBX22, SMAD4, ASXL1, MGA, AKAP9, MAP2K6, CTNNB1, MTOR, TRAF2, NOTCH2, JUN, SOX2, FBXO11, AR, NCOA2, IDH1, IL7R, SOX9, FANCD2, KDR, MAP2K4, CDC73, MYB, BRIP1, DNMT3A, RAD21, BUB1B, RAC1, SETD2, H3C2, MAFA, MAP3K4, AMER1, CBFB, NOTCH1, RICTOR, NKX2-1, MAP3K6, DAXX, ABL2, EPHA3, H3-3A, MAP3K7, CCND3, CDC6, SMURF1, MET, SMO, PRDM1, PIK3C2G, CDH1, FGFR3, SLIT2, FOXA1, FOXP1, RASA1, ERBB2, TSHR, STAG2, SKP2, MAP3K13, RHEB, MAP3K5, APC, EEF1A2, CTNNA1, TBX3, SF3B1, FANCG, PIK3C2A, GRB2, MED29, MITF, AURKB, RAB23, MAP4K4, MED12, GRB7, NOTCH3, NCOR2, H3-3B, MAP3K11, BCL2A1, FBXW7, IGF1R, MDM2, MAP2K1, MAP4K3, BIRC7, HMGA2, ATRX, MYCN, CBL, TERT, CDK12, CIC, PPP2R1A, PIK3CG, ARID2, RNF213, ERBB3, ERBB4, SMARCA4, NOTCH4, MSH6, RAD50, PREX2, CCND1, MAPK8, ZFHX3, GATA3, NTRK2, RAF1, EZH2, PTEN, PTK6, CDKN1B, DICER1, PDGFRB, FLT4, CASP8, NF2, XPO1, FGFR4, ADAM29, SMC1A, PAK1, ROS1, RSPO2, NTRK3, SUFU, ETV4, RPTOR, EGFR, CTNND1, CDK8, ARID1B, PTCH1, KEAP1, TGFBR2, PDGFRA, BRCA1, IKBKE, ATM, NBN, GATA6, BCL6, KIT, NSD2, ACVR2A, HLA-A, KDM5A, TSC2, ZBTB10, NFE2L2, POU1F1, NTRK1, PAK3, MYOC, ATR, KDM5C, EPHB1, ETV1, FOXL2, BRCA2, MAP3K9, PTPN11, PAX5, NCOA3, MAPK7, CRKL, AXIN2, CHD1, AXL, CHEK1, ZNF639, RUNX1, MLLT3, WSB1, RSPO3, MSN, FOXA2, IGF2R, FGFR1, CUX1, MAP2K5, MAP3K1, ARID5B, MUTYH, NCOR1, SHC1, DDR2, GATA1, USP9X, CREBBP, FAS, PAX9, BMPR2, ARAF, PALB2, AKT1, BCOR, MAP3K12, BAP1, FOXO1, ZRSR2, IRS2, ARFRP1, JAK2, ESR1, SRSF2, HLA-B, MEN1, PIK3R1, STK11, MLH1, IDH2, RB1, SPOP, MDM4, RNF43, MSH2, XPA, CARD11, GPC5, CHUK, BIRC2, FANCE, RARA, DDX11, EMSY, MAP2K2, GRIN2A, PIK3CB, ELK3, RET, KDM6A, XPC, PIK3C2B, CTCF, KMT2A, INHBA, ZNF217, SMAD3, HSPA8, TET2, FADD, AURKA, ABL1, SMC3, FLT1, NSD3, JAK1, RAB25, MAP3K8, TNFAIP3, TSC1, PBRM1, EP400, AKT3, FGFR2, CHEK2, MAP3K2, JAK3, RHOA, PIK3R2, FLT3, NGFR, MAP2K7, DDX3X, NPM1, ROBO2, GAB2, MAPK9, ROBO1, MAPK1, KRAS, MTDH, BRAF, PHGDH, BLM, PTPRB, PLCG1, CHD8, GNAS, BCL11A, CDKN2B, STAT3, DDX5, SMARCB1, ALK
Column: mmc4.xlsx-gene_screen_relapse_cohort-Unnamed_8
Caption: See also Figures S1 and S2 and Tables S1, S2, **S3**  Table S3. Mutation Calls, Including Targeted Capture Data for Primary and Relapse Cohorts, Related to Figure 1

Genes (333): AKAP9, DCUN1D1, ATRX, GNAQ, AR, MAP2K5, MITF, EZH2, MAP3K7, RRM2B, HLA-B, HNF1A, MAP2K6, FOXP1, XPC, SKP2, PIK3CG, EGFR, EPHA3, PLCG1, MAP3K12, RNF43, TERT, PIK3R2, AXIN2, CDK4, PTK6, PIM1, CHD1, NCOA3, TCF7L2, NCOR2, CREBBP, ETV4, PAX5, CBFB, MSH6, MED12, CRKL, BAP1, ABL1, MYB, AKT1, SMAD4, MYCN, RET, BCL2A1, JUN, FLT1, EP300, FOXA2, MAP3K9, USP9X, RUNX1, BRIP1, MAP2K4, YAP1, RAD51, ETV6, MDM4, CDK12, MAPK7, NBN, PPP2R1A, B2M, EMSY, KDM5C, CTNNA1, SMO, TRAF2, ZBTB10, STAT4, FOXA1, TSC2, KRAS, BCL2L2, DDX11, MAP3K2, CASP8, CCNE1, BRCA1, MPL, NF2, AXL, MLH1, SOX10, MAP2K7, RARA, GATA1, NRAS, PIK3C2B, ROS1, ALK, PRDM1, PBRM1, NOTCH2, TSC1, ARAF, DDX5, PRKAR1A, ARFRP1, MAP3K6, STK11, IGF1R, CHD8, MSN, FBXO11, H3C2, ERBB4, RICTOR, CCND3, KMT2C, MGA, MET, ARID1A, TGFBR2, MYD88, PDGFRB, TET2, MDM2, FANCC, CHEK1, BPTF, ETV5, CCND2, FGFR1, AXIN1, KEAP1, SPOP, STAG2, FH, NF1, TBX22, FANCA, ERBB2, RAD50, SMC3, NCOR1, FGFR2, FLT3, NFE2L2, PAK1, FANCE, PAX9, ID1, ROBO2, NTRK3, ETV1, SMARCA4, ARID1B, CDC6, MAP3K4, KDM5A, ROBO1, MAP3K1, CDKN1B, AKT2, DICER1, TBX3, RB1, CALR, AMER1, JAK1, SOX2, ARID2, JAK3, PTPN11, E2F3, MSH2, GAB2, ESR1, MCL1, CDK6, MUTYH, NOTCH1, PIK3CA, CDH1, MAP4K4, PTPRB, IDH1, SMAD3, FGFR4, MRAS, PALB2, NTRK1, DDR2, RAD21, MAP3K3, SMC1A, PIK3C2G, RAB23, HLA-A, CTCF, IGF2R, SETD2, JAK2, H3-3A, H3-3B, WT1, HSPA8, ELK3, ERBB3, RNF213, MAP3K11, MAP2K2, FBXW7, MAP4K3, SMARCB1, MAP3K8, APC, ARID5B, CTNNB1, GNA11, MAPK1, GRB7, EPHB1, PAK3, SF3B1, MAPK8, CHEK2, NOTCH3, RPTOR, NSD2, FANCD2, MRE11, GRB2, PPM1D, CBL, NBPF10, GATA6, BCL6, NPM1, IL7R, GPC5, ATM, IDH2, POU1F1, ADAM29, ZFHX3, HRAS, KDR, BAG4, ACVR2A, MAP3K5, SUFU, BCL2L1, ABL2, PTCH1, BRAF, SLIT2, NOTCH4, COL2A1, CDC73, INHBA, SHC1, WSB1, BCL11A, RPS6KB1, NGFR, SMURF1, AKT3, TNFAIP3, GNAS, CIC, IKBKE, DNMT3A, MAP3K13, MTOR, PIK3C2A, BUB1B, MYC, MAPK9, STAT3, RAF1, ATR, MEN1, EWSR1, BCOR, U2AF1, RHOA, TP53, PIK3C3, ZNF217, FANCF, PTEN, SMAD2, CHUK, AURKB, NTRK2, CUX1, BMPR2, FANCG, MYOC, KDM6A, FGFR3, XPA, RASA1, RAB25, NSD3, GRIN2A, CARD11, FAS, PREX2, DDX3X, GATA3, ZNF639, KIT, RHEB, MAPK10, MTDH, BCL2, PIK3R1, BRCA2, ASXL1, ARHGAP35, TOP1, SRC, DAXX, CDK8, BIRC7, XPO1, EP400, FOXL2, CTNND1, NCOA2, PIK3CB, AURKA, PDGFRA, FLT4, BLM, TSHR, MAP2K1, SOX9
Column: mmc4.xlsx-gene_screen_primary_cohort-Unnamed_7
Caption: See also Figures S1 and S2 and Tables S1, S2, **S3**  Table S3. Mutation Calls, Including Targeted Capture Data for Primary and Relapse Cohorts, Related to Figure 1

Genes (35): ASXL1, NSD3, AKT3, ERLIN2, CCNE1, GNAS, MDM4, PPP2R1A, CDKN2A, NCOR1, TERT, AKT1, CEBPA, PAK1, JAK3, CDK6, RUNX1, CDK12, BCL2L1, ERBB2, ZNF217, CCND1, CDKN2B, NOTCH3, FGFR1, KRAS, ROS1, MYC, IGF1R, MAP3K1, AURKA, RAD21, RARA, H3-3A, MCL1
Column: mmc4.xlsx-genome_copy_number_drivers-Unnamed_5
Caption: See also Figures S1 and S2 and Tables S1, S2, **S3**  Table S3. Mutation Calls, Including Targeted Capture Data for Primary and Relapse Cohorts, Related to Figure 1

Genes (13): EZH2, AKT3, GPC5, TOP1, VTI1A, STAG2, ARID1B, RHOA, DNMT3A, PIK3C2A, CDKN2A, PIK3CB, ETV6
Column: mmc4.xlsx-PD4243-Unnamed_2
Caption: See also Figures S1 and S2 and Tables S1, S2, **S3**  Table S3. Mutation Calls, Including Targeted Capture Data for Primary and Relapse Cohorts, Related to Figure 1

Genes (12): ARID1B, RHOA, STAG2, MTAP, COL4A2, ADGRG1, TCF7L2, DNMT3A, FLT3, PIK3CB, ETV6, PIK3C2A
Column: mmc4.xlsx-PD4243-Unnamed_3
Caption: See also Figures S1 and S2 and Tables S1, S2, **S3**  Table S3. Mutation Calls, Including Targeted Capture Data for Primary and Relapse Cohorts, Related to Figure 1

Genes (15): MCL1, GPATCH2, CA10, COIL, CNTNAP2, C1orf21, CCND1, CKS1B, VMP1, THBS3, MDM4, FDPS, SLAMF1, USP32, PKLR
Column: mmc4.xlsx-PD9193-Unnamed_2
Caption: See also Figures S1 and S2 and Tables S1, S2, **S3**  Table S3. Mutation Calls, Including Targeted Capture Data for Primary and Relapse Cohorts, Related to Figure 1

Genes (8): BPTF, FLAD1, LEMD1, EZH2, MAP2K6, DDR2, RPS6KB1, BRIP1
Column: mmc4.xlsx-PD9193-Unnamed_3
Caption: See also Figures S1 and S2 and Tables S1, S2, **S3**  Table S3. Mutation Calls, Including Targeted Capture Data for Primary and Relapse Cohorts, Related to Figure 1

Genes (12): NCOR1, MAP3K12, CDKN2A, ESR1, GATA3, MDM2, CDKN2B, CCND1, RUNX1, ATR, JAK3, MAP3K1
Column: mmc4.xlsx-PD5956-Table_S3_related_to_Figure_1_Mutation_calls
Caption: See also Figures S1 and S2 and Tables S1, S2, **S3**  Table S3. Mutation Calls, Including Targeted Capture Data for Primary and Relapse Cohorts, Related to Figure 1

Genes (17): FGFR3, RCAN1, CPS1, RUNX1, SPOP, GATA3, CES4A, NUP107, AR, KDM6A, BMPR2, GNA11, CHEK2, ESR1, BCL2L1, ITSN1, NCOR1
Column: mmc4.xlsx-PD5956-Unnamed_2
Caption: See also Figures S1 and S2 and Tables S1, S2, **S3**  Table S3. Mutation Calls, Including Targeted Capture Data for Primary and Relapse Cohorts, Related to Figure 1

Genes (15): RAX2, ESR1, SYNE1, NCOR1, ARID1B, CBFB, GATA3, BMPR2, CBL, ERBB4, FAM117A, MDM2, RUNX1, PIK3C2B, XBP1
Column: mmc4.xlsx-PD5956-Unnamed_3
Caption: See also Figures S1 and S2 and Tables S1, S2, **S3**  Table S3. Mutation Calls, Including Targeted Capture Data for Primary and Relapse Cohorts, Related to Figure 1

Genes (5): LRP6, EEF1A2, GPC5, ATRX, TBXT
Column: mmc4.xlsx-PD6728-Unnamed_3
Caption: See also Figures S1 and S2 and Tables S1, S2, **S3**  Table S3. Mutation Calls, Including Targeted Capture Data for Primary and Relapse Cohorts, Related to Figure 1

Genes (8): NSD3, FGFR1, ERLIN2, AURKA, ZNF217, STAG1, GNAS, ESR1
Column: mmc4.xlsx-PD13596-Table_S3_related_to_Figure_1_Mutation_calls
Caption: See also Figures S1 and S2 and Tables S1, S2, **S3**  Table S3. Mutation Calls, Including Targeted Capture Data for Primary and Relapse Cohorts, Related to Figure 1

Genes (6): MCL1, NSD3, H3-3A, MDM4, FGFR1, GNAS
Column: mmc4.xlsx-PD13596-Unnamed_4
Caption: See also Figures S1 and S2 and Tables S1, S2, **S3**  Table S3. Mutation Calls, Including Targeted Capture Data for Primary and Relapse Cohorts, Related to Figure 1

Genes (7): CDK12, EPHA3, GAB2, ERBB4, NOTCH3, PAK1, RET
Column: mmc4.xlsx-PD4820-Unnamed_2
Caption: See also Figures S1 and S2 and Tables S1, S2, **S3**  Table S3. Mutation Calls, Including Targeted Capture Data for Primary and Relapse Cohorts, Related to Figure 1

Genes (9): PDE4C, MED24, RSF1, NARS2, AAMDC, PAK1, CDK12, SPAG16, C19orf44
Column: mmc4.xlsx-PD4820-Unnamed_3
Caption: See also Figures S1 and S2 and Tables S1, S2, **S3**  Table S3. Mutation Calls, Including Targeted Capture Data for Primary and Relapse Cohorts, Related to Figure 1

Genes (12): APC, PPM1D, ETV6, MAPK8, NELL2, KMT5B, ZNF487, MAP3K5, FAM133B, AKT3, TET2, CUL1
Column: mmc4.xlsx-PD14780-Unnamed_2
Caption: See also Figures S1 and S2 and Tables S1, S2, **S3**  Table S3. Mutation Calls, Including Targeted Capture Data for Primary and Relapse Cohorts, Related to Figure 1

Genes (13): MAP3K9, ADAM29, GRB7, EZH2, APC, ABLIM3, PIK3C2G, BCAS3, CDK6, ARID2, SLC38A1, ETV6, MAPK8
Column: mmc4.xlsx-PD14780-Unnamed_3
Caption: See also Figures S1 and S2 and Tables S1, S2, **S3**  Table S3. Mutation Calls, Including Targeted Capture Data for Primary and Relapse Cohorts, Related to Figure 1

Genes (13): IGF1R, RAD21, AR, ZFHX3, ERLIN2, MET, CDK4, NRAS, NSD3, OPCML, NCOR1, CIC, VPS4B
Column: mmc4.xlsx-PD9771-Unnamed_3
Caption: See also Figures S1 and S2 and Tables S1, S2, **S3**  Table S3. Mutation Calls, Including Targeted Capture Data for Primary and Relapse Cohorts, Related to Figure 1

Paper: PMC5559645
